Paper: PMC11976863 (part 1 of 2)
Source: Rummagene, which extracts columns of genes from supplementary tables. Genes are given as human symbols even where the study used another organism, and not in the table's order.

Column: pr4c00715_si_004.xlsx-Sheet1-Unnamed_2
Genes (2338): A1BG A2M AARS1 ABCA13 ABCB10 ABCD2 ABCD3 ABCE1 ABCF1 ABHD10 ABHD11 ABHD14A-ACY1 ABHD14B ABR ABRACL ACAA1 ACAA2 ACADVL ACAP2 ACAT1 ACAT2 ACE ACIN1 ACLY ACO1 ACO2 ACOT1 ACOT9 ACOX1 ACP1 ACP2 ACP5 ACP7 ACSF2 ACSL1 ACSL3 ACSS1 ACTB ACTC1 ACTG1 ACTL6A ACTN1 ACTN4 ACTR1A ACTR2 ACTR3 ACYP1 ACYP2 ADA2 ADAM10 ADAM9 ADAR ADGRE5 ADGRF5 ADGRG6 ADH1C ADH5 ADH7 ADIRF ADISSP ADK ADO ADPGK ADPRS ADRM1 ADSL ADSS2 AFDN AFM AGA AGFG1 AGL AGPS AGR2 AGR3 AGRN AGT AHCY AHCYL1 AHNAK AHNAK2 AHSA1 AHSG AIF1 AIFM1 AIMP1 AIMP2 AK1 AK2 AK3 AK7 AKAP13 AKAP9 AKR1A1 AKR1B1 AKR1B10 AKR1C1 AKR1C2 AKR1C3 AKR7A2 ALAD ALCAM ALDH16A1 ALDH1A1 ALDH1A3 ALDH2 ALDH3A1 ALDH3A2 ALDH3B1 ALDH5A1 ALDH7A1 ALDH9A1 ALDOA ALDOC ALOX15 ALOX5 ALOX5AP ALPL ALYREF AMBP AMY1C ANG ANK1 ANK3 ANKFY1 ANKRD17 ANKS1A ANP32A ANP32B ANPEP ANXA1 ANXA11 ANXA2 ANXA3 ANXA4 ANXA5 ANXA6 ANXA7 ANXA8 AP1B1 AP1G1 AP1M1 AP1M2 AP2A1 AP2A2 AP2B1 AP2M1 AP3B1 AP3D1 APCS APEH APEX1 APIP APMAP APOA1 APOA2 APOA4 APOB APOBR APOC1 APOD APOE APOH APOL1 APOM APP APPL2 APRT AQP5 ARCN1 ARF1 ARF4 ARF5 ARF6 ARFIP1 ARG1 ARHGAP1 ARHGAP18 ARHGDIA ARHGDIB ARL1 ARL3 ARL8A ARL8B ARPC1B ARPC2 ARPC3 ARPC4 ARPC5 ARPP19 ARRB1 ARSA ARSB ASAH1 ASAP1 ASL ASPH ASPSCR1 ASRGL1 ASS1 ATAD3A ATG7 ATIC ATL3 ATOX1 ATP13A1 ATP1A1 ATP1B1 ATP1B3 ATP2A2 ATP2B4 ATP5F1A ATP5F1B ATP5F1C ATP5F1D ATP5IF1 ATP5MF ATP5PB ATP5PD ATP5PO ATP6AP1 ATP6V0A1 ATP6V0C ATP6V1A ATP6V1B2 ATP6V1E1 ATP6V1G1 ATP6V1H ATRN ATXN2 ATXN2L AXL AZGP1 AZU1 B2M B3GNT3 B3GNT7 B4GALT1 BABAM1 BACC1 BAG1 BAG3 BAG6 BAIAP2 BANF1 BASP1 BAX BCAM BCAP31 BCAS1 BDH2 BID BIN2 BKGD BLK BLMH BLVRA BLVRB BPGM BPI BPIFA1 BPIFA2 BPIFB1 BPIFB2 BPNT1 BROX BSG BST1 BST2 BTD BTF3 BTF3L4 BTK BTN3A1 BUB3 C11orf58 C16orf89 C19orf25 C19orf33 C1QA C1QB C1QBP C1QC C1R C1RL C1S C1orf116 C1orf87 C2 C3 C4A C4B C4BPA C4orf33 C5 C6 C6orf58 C7 C8A C8B C8G C9 CA1 CA2 CA6 CAB39 CACYBP CADM4 CALM2 CALML3 CALML5 CALR CALU CAMK2D CAMP CAND1 CANT1 CANX CAP1 CAP2 CAPG CAPN1 CAPN2 CAPN5 CAPN7 CAPNS1 CAPRIN1 CAPS CAPSL CAPZA1 CAPZA2 CAPZB CARD19 CARHSP1 CARS1 CASP1 CASP14 CASP7 CAST CAT CBR1 CBR3 CBX3 CBX5 CC2D1A CCAR1 CCDC170 CCDC40 CCDC6 CCL15 CCL18 CCL21 CCS CCT2 CCT3 CCT4 CCT5 CCT6A CCT7 CCT8 CD14 CD163 CD276 CD2AP CD38 CD40 CD44 CD46 CD47 CD55 CD58 CD5L CD63 CD68 CD74 CD81 CD82 CD9 CD99 CDA CDC37 CDC42 CDH1 CDKN1B CDKN2AIP CDV3 CEACAM1 CEACAM5 CEACAM6 CEACAM8 CEL CELF1 CELF2 CES1 CETN2 CFAP161 CFAP20 CFAP45 CFAP52 CFAP53 CFD CFH CFHR1 CFI CFL1 CFP CGREF1 CHAD CHCHD2 CHCHD3 CHCHD4 CHCHD5 CHCHD6 CHD9NB CHI3L1 CHID1 CHIT1 CHL1 CHMP4A CHMP4B CHORDC1 CIB1 CIRBP CISD1 CISD2 CKAP4 CKB CLEC3B CLIC1 CLIC6 CLINT1 CLIP1 CLN5 CLTA CLTB CLTC CLU CLXN CMAS CMBL CMC4 CMPK1 CNBP CNDP2 CNN2 CNP CNPY2 CNPY3 CNTN1 COA6 COASY COL14A1 COL6A1 COLGALT1 COMMD2 COMT COPA COPB1 COPB2 COPE COPG1 COPS2 COPS3 COPS4 COPS5 COPZ1 CORO1A CORO1B CORO1C CORO7-PAM16 COTL1 COX17 COX4I1 COX5A COX5B COX6B1 COX7A2 CP CPD CPE CPLANE1 CPM CPNE1 CPNE2 CPNE3 CPPED1 CPQ CPSF6 CPVL CRABP2 CRACDL CREG1 CRELD1 CRISP3 CRK CRKL CRLF3 CROCC CROCC2 CRTAC1 CRYL1 CRYM CRYZ CS CSDE1 CSF1 CSF1R CSK CSNK2A1 CSNK2A2 CSRP1 CST1 CST2 CST3 CST4 CST5 CST6 CSTA CSTB CTBS CTNNA1 CTNND1 CTSA CTSB CTSC CTSD CTSG CTSH CTSL CTSS CTSZ CTTN CUL2 CUL3 CUL5 CUTA CWC25 CXCL1 CXCL16 CXCL17 CXCL6 CYB5A CYB5B CYB5R1 CYB5R2 CYB5R3 CYBA CYBB CYC1 CYCS CYFIP1 CYP1A2 CYP27A1 CYRIB DAD1 DAG1 DAP DARS1 DAZAP1 DBF4 DBI DBNL DBT DCD DCDC2B DCPS DCTN1 DCTN2 DCTPP1 DCUN1D1 DCXR DDAH1 DDB1 DDI2 DDOST DDT DDX1 DDX17 DDX39A DDX39B DDX3X DDX6 DECR1 DEFA1 DEFB1 DENND4C DENR DFFA DHX15 DHX9 DIABLO DIAPH1 DLAT DLD DLG1 DLST DMBT1 DNAAF1 DNAAF3 DNAAF5 DNAH12 DNAH5 DNAH9 DNAI1 DNAI2 DNAJA1 DNAJA2 DNAJA4 DNAJB1 DNAJB11 DNAJB13 DNAJB2 DNAJB4 DNAJB6 DNAJC3 DNAJC5 DNAJC8 DNALI1 DNASE2 DNM2 DNPEP DNPH1 DOCK2 DOK2 DOK3 DPCD DPP3 DPP4 DPP7 DPY30 DPYSL2 DPYSL3 DRG1 DSC1 DSC2 DSG1 DSG2 DSP DSTN DTD1 DYDC2 DYNC1H1 DYNC1I2 DYNC1LI1 DYNC1LI2 DYNC2H1 DYNLL1 DYNLRB1 DYNLT1 DYNLT4 EBP ECH1 ECHDC1 ECHS1 ECI1 ECI2 ECM1 EDF1 EEA1 EEF1A1 EEF1B2 EEF1D EEF1G EEF2 EFEMP1 EFHC1 EFHC2 EFHD2 EFNA1 EFTUD2 EHD1 EHD4 EIF1 EIF1AY EIF2A EIF2AK2 EIF2S1 EIF2S2 EIF2S3 EIF3A EIF3B EIF3C EIF3D EIF3E EIF3F EIF3G EIF3H EIF3I EIF3J EIF3K EIF3L EIF3M EIF4A1 EIF4A2 EIF4B EIF4E EIF4EBP2 EIF4G1 EIF4G2 EIF4H EIF5 EIF5A EIF5B EIF6 ELANE ELAVL1 ELOB ELOC EMC1 EML2 EML4 ENAH ENDOD1 ENKUR ENO1 ENO2 ENOPH1 ENPP3 ENPP4 ENSA EPB41 EPB41L1 EPB41L2 EPB42 EPCAM EPDR1 EPHX1 EPPK1 EPRS1 EPS15 EPS15L1 EPS8 EPS8L1 EPS8L2 EPX ERAP1 ERGIC1 ERH ERI3 ERICH3 ERICH5 ERLEC1 ERLIN2 ERMP1 ERO1A ERP29 ERP44 ESD ESYT1 ESYT2 ETF1 ETFA ETFB ETHE1 EVL EWSR1 EZR F11R F12 F2 F5 FABP3 FABP4 FABP5 FABP6 FAF2 FAH FAHD1 FAM107B FAM120A FAM177A1 FAM3C FAM3D FARSA FARSB FASN FBLN1 FBP1 FBP2 FBXO2 FBXO7 FBXW9 FCGBP FCGR1A FCGR2A FCGR2B FCGR3A FCGR3B FCN3 FCRL5 FDX1 FDXR FECH FERMT3 FGA FGB FGG FGR FH FHL1 FIS1 FKBP15 FKBP1A FKBP2 FKBP3 FKBP4 FKBP5 FLII FLNA FLNB FLOT1 FLOT2 FMNL1 FMOD FN1 FNTA FOLR1 FRZB FSTL1 FTH1 FTL FUBP1 FUBP3 FUCA1 FUS FUT6 FXN G3BP1 G3BP2 G6PD GAA GABARAPL2 GALC GALE GALK1 GALM GALNS GALNT1 GALNT2 GALNT3 GALNT5 GALNT6 GALNT7 GANAB GAPDH GAPVD1 GARS1 GART GATD3 GBE1 GBF1 GBP1 GBP6 GC GCA GCHFR GCLC GCLM GCN1 GCNT3 GDI1 GDI2 GFPT1 GFUS GGA1 GGCT GGH GIMAP4 GK GLA GLB1 GLG1 GLIPR2 GLO1 GLOD4 GLRX GLRX3 GLTP GLUD1 GLUL GLYR1 GM2A GMDS GMFB GMFG GMPPA GMPPB GMPR GMPR2 GNA11 GNA13 GNAI2 GNAI3 GNAS GNB1 GNB2 GNPDA1 GNPNAT1 GNS GOLIM4 GOLM1 GOLM2 GOLPH3 GORASP2 GOSR1 GOT1 GOT2 GP2 GPD1 GPD1L GPD2 GPI GPNMB GPRC5A GPX1 GPX3 GPX4 GRB2 GRHPR GRIPAP1 GRN GSDMB GSN GSPT1 GSR GSS GSTA1 GSTA2 GSTK1 GSTM1 GSTM2 GSTM3 GSTO1 GSTP1 GSTT1 GUSB GYG1 H1-0 H1-10 H1-2 H1-3 H1-4 H1-5 H2AC20 H2AZ2 H2BC15 H3-7 H3C15 H4C8 H6PD HACD3 HADH HADHA HADHB HAGH HARS1 HBA1 HBA2 HBB HBD HBE1 HCK HCLS1 HDDC2 HDDC3 HDGF HDGFL2 HDGFL3 HDLBP HEBP1 HEBP2 HERC4 HEXA HEXB HGD HIBADH HIBCH HINT1 HIVEP2 HK1 HK2 HK3 HLA-A HLA-B HLA-C HLA-DMA HLA-DMB HLA-DPA1 HLA-DPB1 HLA-DQA1 HLA-DQA2 HLA-DQB1 HLA-DRA HLA-DRB1 HLA-DRB4 HMGA1 HMGB1 HMGB2 HMGB3 HMGCL HMGN1 HMGN3 HMGN5 HMOX1 HNMT HNRNPA0 HNRNPA1 HNRNPA2B1 HNRNPA3 HNRNPAB HNRNPC HNRNPD HNRNPDL HNRNPF HNRNPH1 HNRNPH2 HNRNPH3 HNRNPK HNRNPL HNRNPLL HNRNPM HNRNPR HNRNPU HNRNPUL1 HNRNPUL2 HOOK1 HP HP1BP3 HPCAL1 HPRT1 HPX HRG HSBP1 HSD17B10 HSD17B11 HSD17B12 HSD17B4 HSP90AA1 HSP90AB1 HSP90B1 HSPA1B HSPA2 HSPA4 HSPA4L HSPA5 HSPA6 HSPA8 HSPA9 HSPB1 HSPD1 HSPE1 HSPH1 HTRA1 HUWE1 HVCN1 HYOU1 HYPK IAH1 IARS1 IARS2 ICAM1 ICAM3 IDE IDH1 IDH2 IDH3A IDS IDUA IFI16 IFI30 IFIT3 IFITM2 IFT25 IFT27 IFT38 IFT54 IFT56 IFT74 IFT80 IGF2R IGFBP2 IGFBP3 IGFBP5 IGFBP6 IGFBP7 IGLL1 IGLL5 IKBKG IL16 IL18 IL1RN IL6ST ILF2 ILF3 IMMT IMPA1 IMPDH1 IMPDH2 INF2 IPO5 IPO7 IPO9 IQGAP1 IQGAP2 ISG15 ISOC1 IST1 ITCH ITGA2 ITGAM ITGAV ITGAX ITGB1 ITGB2 ITIH1 ITIH2 ITIH3 ITIH4 ITLN1 ITPA ITSN2 IVD JCHAIN JPT1 JPT2 JUP KARS1 KCNAB2 KCTD12 KDELR1 KHDRBS1 KHSRP KIF21A KIF3B KIF5B KLB KLK1 KLK10 KLK11 KLK12 KLK13 KLKB1 KNG1 KPNB1 KPRP KRT18 KTN1 KYNU LACRT LACTB LACTB2 LAIR1 LAMP1 LAMP2 LAMP3 LAMTOR1 LAMTOR5 LAP3 LARS1 LASP1 LBP LCN1 LCN2 LCP1 LDHA LDHB LETM1 LGALS1 LGALS3 LGALS3BP LGALS7 LGALS9 LGMN LHPP LILRB3 LIMA1 LIMS1 LIN7C LIPA LMAN1 LMAN2 LMNA LMNB1 LMNB2 LMO7 LNPEP LNPK LONP1 LPO LPP LRBA LRG1 LRP1 LRPAP1 LRPPRC LRRC25 LRRC46 LRRC59 LRRFIP1 LSP1 LSR LTA4H LTF LUC7L2 LUC7L3 LUM LXN LY6D LY75-CD302 LYN LYPD6B LYPLA1 LYPLAL1 LYZ LZIC LZTFL1 M6PR MACROH2A1 MAL2 MAN1A1 MAN2A1 MAN2B2 MANBA MANF MAOB MAP1A MAP1B MAP1S MAP2K1 MAP4 MAPK1 MAPK1IP1L MAPRE1 MAPRE3 MARCKS MARCO MARS1 MAT2A MAT2B MATR3 MAVS MB MCCC2 MCTS1 MDH1 MDH2 MDK ME1 ME2 MECP2 MESD METAP1 MGLL MGMT MGST1 MGST2 MGST3 MIA MIA3 MIF MINK1 MINPP1 MISO1 MIX23 MLEC MLF1 MLF2 MLYCD MMP7 MMP8 MMP9 MNDA MNS1 MOB1B MOGS MPI MPO MPP1 MPST MRC1 MSI2 MSLN MSMB MSN MSR1 MSRA MST1 MT-CO2 MT2A MTAP MTCH2 MTDH MTHFD1 MTPN MTX2 MUC1 MUC16 MUC2 MUC4 MUC5AC MUC5B MUC7 MVP MX1 MYADM MYCBP MYDGF MYH14 MYH9 MYL1 MYL12B MYL6 MYO1B MYO1C MYO1D MYO1E MYO1F MYO1G MYO6 MYO7A MYOF NAAA NACA NAE1 NAGA NAGK NAGLU NAMPT NANS NAP1L1 NAP1L4 NAPA NAPRT NAPSA NARS1 NCALD NCCRP1 NCEH1 NCF1 NCF2 NCF4 NCKAP1 NCSTN NDRG2 NDUFA5 NDUFAB1 NDUFB10 NDUFS2 NDUFS3 NDUFS5 NDUFV1 NDUFV2 NDUFV3 NEB NEBL NECAP2 NECTIN4 NEDD4L NEDD8-MDP1 NEK9 NHERF1 NHERF2 NHLRC2 NHLRC3 NHSL3 NIBAN1 NIBAN2 NIF3L1 NIPSNAP2 NIPSNAP3A NIT1 NIT2 NME1 NME1-NME2 NME5 NME7 NME9 NMT1 NNT NOL3 NOMO2 NONO NPC2 NPEPL1 NPEPPS NPLOC4 NPM1 NPTN NQO1 NQO2 NR4A1 NRP1 NSF NSFL1C NT5C NT5C2 NT5C3A NT5E NUCB1 NUCB2 NUCKS1 NUCLEOLIN NUDC NUDT1 NUDT14 NUDT2 NUDT21 NUDT5 NUDT9 NUMA1 NUP210 NUP214 NUTF2 OAS2 OAS3 OCIAD1 ODAD1 ODAD2 ODAD3 ODAD4 OGDH OGFR OLA1 OLFM4 OLR1 OPA1 ORM1 ORM2 OS9 OSBPL11 OSCAR OSCP1 OSTF1 OSTM1 OTUB1 OXR1 OXSR1 P2RX4 P4HB PA2G4 PABPC1 PACRG PACSIN2 PADI2 PAFAH1B1 PAFAH1B2 PAFAH1B3 PAICS PAK1 PAK2 PAM PAPSS1 PARK7 PARP1 PARP14 PARP4 PARP9 PARPBP PBLD PCBD1 PCBP1 PCBP2 PCCA PCCB PCK2 PCM1 PCMT1 PCNP PCOLCE PCYOX1 PCYT1A PCYT2 PDAP1 PDCD5 PDCD6 PDCD6IP PDE6D PDHA1 PDIA3 PDIA4 PDIA6 PDLIM1 PDLIM2 PDLIM4 PDLIM5 PDS5B PDXDC1 PDXK PEA15 PEBP1 PEBP4 PECAM1 PEPD PEX14 PEX19 PFDN4 PFDN6 PFKL PFKP PFN1 PFN2 PGAM1 PGD PGK1 PGLS PGLYRP1 PGLYRP2 PGM1 PGM2 PGM2L1 PGM3 PGRMC1 PGRMC2 PHB1 PHB2 PHF5A PHGDH PHPT1 PI3 PI4K2A PICALM PIGR PIK3IP1 PIN1 PIP PIP4K2A PIR PITHD1 PITPNA PITPNB PIWIL2 PKLR PKM PLAA PLAUR PLBD1 PLBD2 PLCG2 PLD3 PLEC PLEK PLG PLIN3 PLOD1 PLOD3 PLS1 PLS3 PLSCR1 PLTP PLXDC2 PLXNB2 PML PNLIPRP1 PNP PNPLA6 PNPO POC1B-GALNT4 PODXL POF1B POLR2H PON1 POR PPA1 PPA2 PPCDC PPIA PPIB PPID PPL PPM1A PPP1CB PPP1R16A PPP1R2 PPP1R21 PPP1R7 PPP2CB PPP2R1A PPP2R2A PPP2R5A PPP3CA PPP3R1 PPP5C PPP6C PPT1 PRAM1 PRB1 PRB3 PRB4 PRCP PRDX1 PRDX2 PRDX3 PRDX4 PRDX5 PRDX6 PREP PRH2 PRKAA1 PRKACA PRKACG PRKAG1 PRKAR1A PRKAR2A PRKCSH PRKDC PRMT1 PRMT5 PRNP PROM1 PROS1 PRPS1 PRPSAP1 PRR15 PRR4 PRRC1 PRSS22 PRSS3 PRSS8 PRTN3 PSAP PSMA1 PSMA3 PSMA4 PSMA5 PSMA6 PSMA7 PSMB1 PSMB10 PSMB2 PSMB3 PSMB4 PSMB5 PSMB6 PSMB7 PSMB8 PSMB9 PSMC1 PSMC2 PSMC3 PSMC4 PSMC5 PSMC6 PSMD1 PSMD10 PSMD11 PSMD12 PSMD13 PSMD2 PSMD3 PSMD4 PSMD5 PSMD6 PSMD7 PSMD9 PSME1 PSME2 PSMF1 PSPH PTBP1 PTBP3 PTGES3 PTGR1 PTGR2 PTK2 PTMA PTPA PTPN11 PTPN12 PTPN6 PTPRC PTPRJ PTPRN2 PTPRZ1 PTTG1IP PUF60 PURA PURB PYCARD PYGB PYGL PYM1 QARS1 QDPR QNG1 QSOX1 RAB10 RAB11A RAB11FIP1 RAB14 RAB18 RAB1A RAB1B RAB21 RAB2A RAB35 RAB3D RAB5C RAB6A RAB7A RAB8A RABGGTA RABL2B RAC1 RAC2 RACK1 RAD23A RAD23B RALB RALY RAN RANBP1 RANBP3 RAP1B RARRES1 RARS1 RAVER1 RBBP4 RBBP8NL RBKS RBM14 RBM5 RBMX RBP4 RCC1 RCC2 RCN1 RD3L RDX RECQL REEP5 RENBP RER1 RETN RETSAT RHAG RHOA RHOG RIDA RMDN3 RNASE1 RNASE2 RNASE3 RNASE4 RNASE6 RNASET2 RNF13 RNF213 RNH1 RNPEP RO60 ROCK1 RP1 RPA1 RPA3 RPIA RPL10 RPL10A RPL11 RPL12 RPL13 RPL13A RPL14 RPL15 RPL17-C18orf32 RPL18 RPL18A RPL19 RPL22 RPL23 RPL23A RPL24 RPL26 RPL27 RPL27A RPL28 RPL29 RPL3 RPL30 RPL32 RPL37A RPL38 RPL4 RPL5 RPL6 RPL7 RPL7A RPL8 RPL9 RPLP0 RPLP2 RPN1 RPN2 RPRD1B RPS10 RPS10-NUDT3 RPS11 RPS12 RPS13 RPS14 RPS15 RPS16 RPS18 RPS19 RPS2 RPS20 RPS21 RPS24 RPS26 RPS27 RPS28 RPS3 RPS3A RPS4X RPS5 RPS6 RPS6KA1 RPS6KA3 RPS7 RPS8 RPS9 RPSA RRAD RRAGA RRBP1 RSPH1 RSPH3 RSPH4A RSPH9 RTCA RTCB RTN1 RTN3 RTN4 RTRAF RUFY1 RUVBL1 RUVBL2 S100A1 S100A10 S100A11 S100A12 S100A13 S100A14 S100A16 S100A4 S100A6 S100A7 S100A8 S100A9 S100P SAE1 SAFB SAMD15 SAMD9L SAMHD1 SAMM50 SAR1A SARNP SARS1 SASH3 SAXO2 SAXO6 SBSN SCARB2 SCCPDH SCFD1 SCGB1A1 SCGB2A1 SCGB3A1 SCGB3A2 SCIN SCP2 SCPEP1 SCRN2 SCUBE2 SDC1 SDCBP SDF4 SDHA SDHB SEC13 SEC16A SEC22B SEC23A SEC23B SEC23IP SEC24B SEC24C SEC31A SEC62 SEC63 SELENBP1 SEPHS1 SEPTIN10 SEPTIN11 SEPTIN2 SEPTIN6 SEPTIN7 SEPTIN9 SERBP1 SERPINA1 SERPINA3 SERPINA4 SERPINA5 SERPINA6 SERPINA7 SERPINB1 SERPINB10 SERPINB12 SERPINB3 SERPINB4 SERPINB5 SERPINB6 SERPINB7 SERPINB9 SERPINC1 SERPIND1 SERPINF1 SERPINF2 SERPING1 SERPINI1 SET SF1 SF3A1 SF3B1 SF3B2 SF3B3 SF3B6 SFN SFPQ SFTPA1 SFTPB SFTPC SFTPD SFXN3 SGSH SGTA SH3BGRL SH3BGRL2 SH3BGRL3 SH3PXD2B SHTN1 SIAE SIRPA SIRT5 SKAP2 SKIC8 SLC11A1 SLC15A2 SLC25A11 SLC25A12 SLC25A13 SLC25A24 SLC25A3 SLC25A4 SLC25A5 SLC25A6 SLC27A2 SLC27A3 SLC2A1 SLC34A2 SLC3A2 SLC44A1 SLC44A2 SLC44A4 SLC4A1 SLC4A3 SLC5A8 SLC6A14 SLC9A1 SLIRP SLK SLPI SLTM SMARCC2 SMIM22 SMPD2 SMPDL3A SMS SNAP23 SNCA SND1 SNRNP200 SNRNP70 SNRPA SNRPB2 SNRPD1 SNRPD2 SNRPD3 SNRPE SNRPN SNTB1 SNX2 SNX27 SNX3 SNX5 SNX6 SOD1 SOD2 SOD3 SORD SPA17 SPACA9 SPAG1 SPAG6 SPAG9 SPARCL1 SPART SPATA18 SPCS3 SPINT1 SPPL2A SPR SPRR1A SPRR2A SPRR3 SPTA1 SPTAN1 SPTB SPTBN1 SQOR SQSTM1 SRGAP3 SRI SRP14 SRRM2 SRSF1 SRSF2 SRSF3 SRSF6 SRSF7 SSB SSBP1 SSH3 SSR1 SSR4 SSRP1 ST13 ST6GAL1 ST6GALNAC1 STAM STARD10 STAT1 STAT2 STAT3 STAT4 STAU1 STC1 STEAP1B STEAP4 STIM1 STING1 STIP1 STK10 STK24 STK33 STMN1 STMND1 STOM STOML2 STRAP STT3A STT3B STX12 STX2 STX3 STX7 STX8 STXBP2 SUB1 SUCLA2 SUCLG1 SUCLG2 SUGP1 SUGT1 SULT1A1 SUMF2 SUMO1 SUMO2 SUMO3 SUN2 SURF4 SUSD2 SVIL SWAP70 SYAP1 SYK SYNCRIP SYNGR2 SYNJ2BP SYPL1 TACC2 TACSTD2 TAF15 TAGLN2 TALDO1 TARDBP TARS1 TATDN1 TAX1BP3 TBC1D2 TBCA TBCB TBXAS1 TCEA1 TCEAL3 TCERG1 TCIRG1 TCN1 TCOF1 TCP1 TCTN3 TECR TEKT1 TERT TES TEX11 TF TFF1 TFF3 TFRC TGFBI TGM1 TGM2 TGM3 TGOLN2 THEMIS2 THRAP3 THYN1 TIAL1 TIMP1 TIMP2 TIPRL TJP2 TK2 TKFC TKT TLN1 TM9SF2 TM9SF3 TM9SF4 TMA7 TMC4 TMC5 TMED10 TMED2 TMED4 TMED7-TICAM2 TMED9 TMEM165 TMEM198 TMEM205 TMEM231 TMEM43 TMOD3 TMPO TMPRSS2 TMSB10 TMSB4X TMT1A TMX1 TNC TNPO1 TOLLIP TOM1 TOMM22 TOMM34 TOMM40 TOR1AIP1 TOR1B TP53BP1 TP53I3 TPD52 TPD52L2 TPI1 TPK1 TPM1 TPM3 TPM4 TPP1 TPP2 TPPP TPPP3 TPR TPT1 TRA2B TRADD TRAP1 TREM1 TRIM21 TRIM22 TRIM25 TRPV2 TSN TSPAN1 TSPAN19 TSPAN6 TSPAN8 TSPO TST TTC1 TTLL12 TTN TTR TUBA1A TUBA1B TUBA1C TUBAL3 TUBB TUBB2A TUBB4A TUBB4B TUFM TWF1 TWF2 TXLNA TXN TXN2 TXNDC12 TXNDC17 TXNDC5 TXNL1 TXNL4A TXNRD1 TXNRD2 TYMP U2AF1 U2AF2 UAP1 UBA1 UBA52 UBA6 UBAP2L UBE2D3 UBE2I UBE2K UBE2L3 UBE2N UBE2V1 UBE2V2 UBE4B UBQLN1 UBQLN2 UBR4 UBXN1 UBXN4 UCHL1 UCHL3 UFC1 UFD1 UFL1 UFM1 UGDH UGGT1 UGP2 UNC119B UNC93B1 UPF1 UPP1 UQCRC1 UQCRC2 UQCRH UROD USO1 USP14 USP15 USP5 USP7 USP9X VAMP3 VAMP8 VAPA VAPB VARS1 VASP VAT1 VBP1 VCL VCP VDAC1 VDAC2 VDAC3 VILL VIM VMO1 VPS13C VPS25 VPS26A VPS29 VPS35 VPS36 VPS4B VSIG4 VSTM2L VTA1 VTI1B VTN VWA5A WARS1 WAS WASF2 WASHC2A WASHC4 WASHC5 WBP2 WDR1 WDR11 WDR44 WDR54 WDR77 WDR91 WFDC2 WIPF1 XPNPEP1 XPO1 XPO7 XRCC5 XRCC6 YARS1 YBX1 YBX3 YWHAB YWHAE YWHAG YWHAH YWHAQ YWHAZ ZC3HAV1 ZG16B ZMPSTE24 ZNF185 ZNF207 ZNF428 ZNF654 ZSCAN5B ZSWIM9 ZW10 ZYX

Column: pr4c00715_si_005.xlsx-Sheet1-Unnamed_2
Genes (2256): A1BG A2M AARS1 ABCA13 ABCB10 ABCD3 ABCE1 ABCF1 ABHD10 ABHD11 ABHD14A-ACY1 ABHD14B ABR ABRACL ACAA1 ACAA2 ACADVL ACAP2 ACAT1 ACAT2 ACE ACLY ACO1 ACO2 ACOT1 ACOT7 ACOT9 ACOX1 ACP1 ACP2 ACP5 ACP7 ACSF2 ACSL1 ACSL3 ACTB ACTC1 ACTG1 ACTL6A ACTN1 ACTN4 ACTR1A ACTR2 ACTR3 ACYP1 ACYP2 ADA2 ADAM10 ADAM9 ADAR ADGRE5 ADGRF5 ADGRG6 ADH1C ADH5 ADH7 ADIRF ADK ADO ADPGK ADPRS ADRM1 ADSL ADSS2 AFDN AFM AGA AGFG1 AGL AGPS AGR2 AGR3 AGRN AGT AHCY AHCYL1 AHNAK AHNAK2 AHSA1 AHSG AIF1 AIFM1 AIMP1 AIMP2 AK1 AK2 AK3 AK7 AKAP9 AKR1A1 AKR1B1 AKR1B10 AKR1C1 AKR1C2 AKR1C3 AKR7A2 AKT1 ALAD ALCAM ALDH16A1 ALDH1A1 ALDH1A3 ALDH1L1 ALDH2 ALDH3A1 ALDH3A2 ALDH3B1 ALDH5A1 ALDH7A1 ALDH9A1 ALDOA ALDOC ALOX15 ALOX5 ALOX5AP ALPL ALYREF AMBP AMY1C ANG ANK1 ANK3 ANKFY1 ANKRD17 ANP32A ANP32B ANP32E ANPEP ANXA1 ANXA11 ANXA2 ANXA3 ANXA4 ANXA5 ANXA6 ANXA7 ANXA8 AP1B1 AP1G1 AP1M1 AP1M2 AP2A1 AP2A2 AP2B1 AP2M1 AP2S1 AP3B1 AP3D1 APCS APEH APEX1 APIP APLP2 APMAP APOA1 APOA2 APOA4 APOB APOBR APOC1 APOC4 APOD APOE APOH APOL1 APOM APP APRT AQP5 ARCN1 ARF1 ARF4 ARF5 ARF6 ARFIP1 ARG1 ARHGAP1 ARHGAP18 ARHGDIA ARHGDIB ARHGEF10L ARHGEF7 ARL1 ARL3 ARL8B ARPC1B ARPC2 ARPC3 ARPC4 ARPC5 ARPP19 ARRB1 ARSA ARSB ASAH1 ASPSCR1 ASRGL1 ASS1 ATAD3A ATIC ATL3 ATOX1 ATP13A1 ATP1A1 ATP1B1 ATP2A2 ATP2B4 ATP5F1A ATP5F1B ATP5F1C ATP5F1D ATP5IF1 ATP5MF ATP5PB ATP5PD ATP5PO ATP6AP1 ATP6V0D1 ATP6V1A ATP6V1B2 ATP6V1E1 ATP6V1G1 ATP6V1H ATRN AXL AZGP1 AZU1 B2M B3GNT3 B3GNT7 B4GALT1 BABAM1 BACC1 BAG1 BAG3 BAG6 BAIAP2 BANF1 BASP1 BAX BCAM BCAP31 BCAS1 BDH2 BID BIN2 BKGD BLK BLMH BLVRA BLVRB BPGM BPI BPIFA1 BPIFA2 BPIFB1 BPIFB2 BPNT1 BROX BSG BST1 BTD BTF3L4 BTN2A1 BTN3A1 BUB3 C11orf58 C16orf89 C19orf33 C1QA C1QB C1QBP C1QC C1R C1RL C1S C1orf116 C1orf87 C2 C3 C4A C4B C4BPA C4orf33 C5 C6 C6orf58 C7 C8A C8B C8G C9 CA1 CA2 CA6 CAB39 CACYBP CADM4 CALM2 CALML4 CALML5 CALR CALU CAMK2D CAMP CAND1 CANT1 CANX CAP1 CAP2 CAPG CAPN1 CAPN2 CAPN5 CAPN7 CAPNS1 CAPRIN1 CAPS CAPSL CAPZA1 CAPZA2 CAPZB CARD19 CARHSP1 CARS1 CASP14 CAST CAT CBR1 CBR3 CBX3 CBX5 CC2D1A CCAR1 CCDC170 CCDC40 CCDC6 CCL15 CCL18 CCL21 CCL28 CCS CCT2 CCT3 CCT4 CCT5 CCT6A CCT7 CCT8 CD14 CD151 CD163 CD276 CD2AP CD38 CD44 CD46 CD47 CD55 CD5L CD63 CD68 CD74 CD81 CD82 CD9 CDA CDC37 CDC42 CDH1 CDHR4 CDKN1B CDV3 CEACAM1 CEACAM5 CEACAM6 CEACAM8 CEL CELF2 CEP170 CES1 CETN2 CFAP161 CFAP20 CFAP45 CFAP52 CFD CFH CFHR1 CFHR2 CFI CFL1 CFP CGREF1 CHAD CHCHD2 CHCHD3 CHCHD5 CHD9NB CHI3L1 CHID1 CHIT1 CHL1 CHMP4A CHMP4B CHORDC1 CIB1 CIRBP CKAP4 CKB CLCA1 CLCC1 CLEC3B CLIC1 CLIC6 CLINT1 CLIP1 CLN5 CLTA CLTB CLTC CLU CLXN CMAS CMBL CMPK1 CNBP CNDP2 CNN2 CNOT12 CNP CNPY2 CNPY3 CNTN1 COA6 COL14A1 COL6A1 COLEC12 COLGALT1 COMMD2 COMT COPA COPB1 COPB2 COPE COPG1 COPS3 COPS4 COPS5 COPS7A COPZ1 CORO1A CORO1B CORO1C CORO7-PAM16 COTL1 COX17 COX4I1 COX5A COX5B COX6B1 COX7A2 CP CPD CPE CPLANE1 CPM CPNE1 CPNE2 CPNE3 CPPED1 CPQ CPSF6 CPT1A CRABP2 CREG1 CRELD1 CRISP3 CRK CRKL CROCC CROCC2 CRTAC1 CRYL1 CRYM CRYZ CS CSDE1 CSE1L CSF1 CSF1R CSK CSNK2A1 CSNK2A2 CSRP1 CST1 CST2 CST3 CST4 CST5 CST6 CSTA CSTB CTBS CTNNA1 CTNND1 CTSA CTSB CTSC CTSD CTSG CTSH CTSL CTSS CTSZ CTTN CUL3 CUTA CWC25 CXCL1 CXCL16 CXCL17 CXCL6 CYB5A CYB5B CYB5R1 CYB5R2 CYB5R3 CYBA CYBB CYC1 CYCS CYFIP1 CYFIP2 CYP1A2 CYP27A1 CYRIB DAD1 DAG1 DAP DARS1 DAZAP1 DBF4 DBI DBNL DBT DCD DCTN1 DCTN2 DCUN1D1 DCXR DDAH1 DDAH2 DDB1 DDI2 DDOST DDR1 DDT DDX1 DDX17 DDX39B DDX3X DDX6 DECR1 DEFA1 DEFB1 DEK DENND4C DENR DFFA DHRS7 DHX15 DHX9 DIABLO DIAPH1 DLAT DLD DLG1 DLST DMBT1 DNAAF3 DNAAF5 DNAH12 DNAH5 DNAI1 DNAJA1 DNAJA2 DNAJA4 DNAJB1 DNAJB11 DNAJB13 DNAJB2 DNAJB4 DNAJB6 DNAJC3 DNAJC5 DNALI1 DNASE2 DNM2 DNPEP DNPH1 DOK2 DPCD DPP3 DPP4 DPP7 DPY30 DPYSL2 DPYSL3 DRG1 DSC1 DSC2 DSG1 DSP DSTN DTD1 DYDC2 DYNC1H1 DYNC1I2 DYNC1LI1 DYNC1LI2 DYNC2H1 DYNLL1 DYNLRB1 DYNLT1 ECH1 ECHDC1 ECHS1 ECI1 ECM1 EDF1 EEA1 EEF1A1 EEF1B2 EEF1D EEF1G EEF2 EFEMP1 EFHC1 EFHC2 EFHD2 EFNA1 EFTUD2 EHD1 EHD4 EIF1 EIF1AY EIF2AK2 EIF2S1 EIF2S2 EIF2S3 EIF3A EIF3B EIF3C EIF3D EIF3E EIF3F EIF3G EIF3H EIF3I EIF3J EIF3K EIF3L EIF3M EIF4A1 EIF4A2 EIF4A3 EIF4B EIF4E EIF4EBP2 EIF4G1 EIF4G2 EIF4H EIF5 EIF5A EIF5B EIF6 ELANE ELAVL1 ELOB ELOC EMC1 EML2 EML4 ENAH ENKUR ENO1 ENO2 ENOPH1 ENPP3 ENPP4 ENSA EPB41 EPB41L1 EPB41L3 EPB42 EPCAM EPDR1 EPHX1 EPPK1 EPRS1 EPS15 EPS15L1 EPS8 EPS8L1 EPS8L2 EPX ERAP1 ERGIC1 ERH ERI3 ERICH3 ERICH5 ERLEC1 ERLIN2 ERMP1 ERO1A ERP29 ERP44 ESD ESYT1 ESYT2 ETF1 ETFA ETFB ETHE1 EVL EWSR1 EZR F11R F12 F13A1 F2 F3 F5 FABP3 FABP4 FABP5 FABP6 FAF1 FAF2 FAH FAHD1 FAIM FAM107B FAM120A FAM177A1 FAM3C FAM3D FARSA FARSB FASN FBLN1 FBP1 FBP2 FBXO2 FBXO7 FBXW9 FCGBP FCGR1A FCGR3A FCGR3B FCN3 FCRL5 FDPS FDX1 FDXR FERMT3 FGA FGB FGFR3 FGG FGR FH FHL1 FIS1 FKBP15 FKBP1A FKBP2 FKBP3 FKBP4 FKBP5 FLII FLNA FLNB FLOT1 FLOT2 FMOD FN1 FNBP1 FNTA FOLR1 FRZB FSTL1 FTH1 FTL FUBP1 FUCA1 FUS FUT6 G3BP1 G3BP2 G6PD GAA GABARAPL2 GALC GALE GALM GALNS GALNT12 GALNT2 GALNT3 GALNT5 GALNT6 GALNT7 GANAB GAPDH GAPVD1 GARS1 GART GBA1 GBP1 GBP6 GC GCA GCHFR GCLC GCLM GCN1 GCNT3 GDI1 GDI2 GFPT1 GFUS GGA1 GGCT GGH GIMAP4 GIPC2 GK GLA GLB1 GLG1 GLIPR2 GLO1 GLOD4 GLRX GLRX3 GLTP GLUD1 GLUL GM2A GMDS GMFG GMPPA GMPPB GMPR GMPR2 GNA11 GNA13 GNAI2 GNAI3 GNAQ GNAS GNB1 GNB2 GNB4 GNPDA1 GNPNAT1 GNS GOLM1 GOLM2 GORASP2 GOSR1 GOT1 GOT2 GP2 GPD1 GPD1L GPD2 GPI GPNMB GPRC5A GPX1 GPX3 GPX4 GRB2 GRHPR GRN GSDMB GSN GSPT1 GSR GSS GSTA1 GSTA2 GSTK1 GSTM1 GSTM2 GSTM3 GSTO1 GSTP1 GSTT1 GUSB GYG1 H1-0 H1-10 H1-2 H1-3 H1-4 H1-5 H2AC20 H2AZ2 H2BC15 H3C15 H4C8 H6PD HACD3 HADH HADHA HADHB HAGH HARS1 HBA1 HBA2 HBB HBD HBE1 HCK HCLS1 HDDC2 HDDC3 HDGF HDGFL2 HDGFL3 HDLBP HEBP1 HEBP2 HERC4 HEXA HEXB HGD HIBADH HIBCH HINT1 HK1 HK2 HK3 HLA-A HLA-B HLA-C HLA-DMA HLA-DMB HLA-DPA1 HLA-DPB1 HLA-DQA1 HLA-DQA2 HLA-DQB1 HLA-DRA HLA-DRB1 HLA-DRB3 HLA-DRB4 HMGA1 HMGB1 HMGB2 HMGB3 HMGCL HMGN1 HMGN3 HMGN5 HNMT HNRNPA0 HNRNPA1 HNRNPA2B1 HNRNPA3 HNRNPAB HNRNPC HNRNPD HNRNPDL HNRNPF HNRNPH1 HNRNPH3 HNRNPK HNRNPL HNRNPLL HNRNPM HNRNPR HNRNPU HNRNPUL1 HNRNPUL2 HOOK1 HP HP1BP3 HPCAL1 HPRT1 HPX HRG HSBP1 HSD17B10 HSD17B11 HSD17B12 HSD17B4 HSP90AA1 HSP90AB1 HSP90B1 HSPA1B HSPA2 HSPA4 HSPA4L HSPA5 HSPA6 HSPA8 HSPA9 HSPB1 HSPD1 HSPE1 HSPH1 HTRA1 HUWE1 HYOU1 HYPK IAH1 IARS1 IARS2 ICAM1 ICAM3 IDH1 IDH2 IDH3A IDS IDUA IER3IP1 IFI30 IFIT3 IFITM2 IFT140 IFT25 IFT27 IFT38 IFT46 IFT54 IFT74 IFT80 IGF2R IGFBP2 IGFBP3 IGFBP5 IGFBP6 IGFBP7 IGLL1 IGLL5 IKBKG IL16 IL18 IL1RN IL6ST ILF2 ILF3 IMMT IMPA1 IMPDH2 IPO5 IPO9 IQGAP1 IQGAP2 ISG15 ISOC1 IST1 ITCH ITGA2 ITGAM ITGAX ITGB1 ITGB2 ITIH1 ITIH2 ITIH3 ITIH4 ITLN1 ITPA ITPR1 IVD JAML JCHAIN JPT1 JPT2 JUP KARS1 KCNAB2 KCTD12 KDELR1 KHDRBS1 KHSRP KIF21A KIF5B KLB KLK1 KLK10 KLK11 KLK13 KLKB1 KNG1 KPNA4 KPNB1 KPRP KRT18 KTN1 KYNU LACRT LACTB LACTB2 LAIR1 LAMP1 LAMP2 LAMTOR5 LAP3 LARS1 LASP1 LCN1 LCN15 LCN2 LCP1 LDHA LDHB LEMD2 LGALS1 LGALS3 LGALS3BP LGALS7 LGALS9 LGMN LHPP LIMA1 LIN7C LIPA LMAN1 LMAN2 LMNA LMNB1 LMNB2 LMO7 LONP1 LPCAT2 LPO LPP LRBA LRG1 LRP1 LRPAP1 LRPPRC LRRC25 LRRC46 LRRFIP1 LSP1 LSR LTA4H LTF LUC7L2 LUC7L3 LUM LXN LY6D LYN LYPD6B LYPLA1 LYZ LZIC LZTFL1 M6PR MACROH2A1 MAL2 MAN1A1 MAN2A1 MAN2B2 MANBA MANF MAP1A MAP1B MAP2K1 MAP4 MAPK1 MAPK1IP1L MAPRE1 MAPRE3 MARCKS MARCO MARS1 MAT2A MAT2B MATR3 MAVS MB MCTS1 MDH1 MDH2 MDK ME1 ME2 MECP2 MESD METAP1 MGLL MGMT MGST1 MGST3 MIA MIA3 MIF MINPP1 MISO1 MIX23 MLEC MLF1 MLF2 MMP7 MMP8 MMP9 MNDA MOB1B MOGS MPI MPO MPP1 MPST MRC1 MSI2 MSLN MSMB MSN MSR1 MSRA MST1 MT-CO2 MT1X MT2A MTAP MTCH1 MTCH2 MTDH MTHFD1 MTPN MUC1 MUC16 MUC2 MUC4 MUC5AC MUC5B MUC7 MVP MX1 MYADM MYCBP MYDGF MYG1 MYH14 MYH9 MYL1 MYL12B MYL6 MYO1B MYO1D MYO1E MYO1F MYO6 MYO7A MYOF NAA10 NAAA NACA NAE1 NAGA NAGK NAGLU NAMPT NANS NAP1L1 NAP1L4 NAPA NAPRT NAPSA NARS1 NAT1 NCEH1 NCF1 NCF2 NCF4 NCKAP1 NCLN NCSTN NDRG2 NDUFA10 NDUFA9 NDUFAB1 NDUFB10 NDUFB9 NDUFS2 NDUFS3 NDUFS5 NDUFV2 NDUFV3 NEB NEBL NECAP2 NECTIN4 NEDD4L NEDD8-MDP1 NEK9 NHERF1 NHERF2 NHLRC2 NHLRC3 NHSL3 NIBAN1 NIBAN2 NIF3L1 NIPSNAP2 NIPSNAP3A NIT1 NIT2 NME1 NME1-NME2 NME7 NME9 NMT1 NNT NOMO2 NONO NPC2 NPEPL1 NPEPPS NPLOC4 NPM1 NPTN NQO1 NQO2 NR4A1 NRP1 NRP2 NSF NSFL1C NT5C NT5C2 NT5C3A NT5DC1 NT5E NUCB1 NUCB2 NUCKS1 NUCLEOLIN NUDC NUDT14 NUDT2 NUDT21 NUDT5 NUDT9 NUMA1 NUP210 NUP214 NUTF2 OAS2 OAS3 OCIAD1 ODAD1 ODAD3 ODAD4 OGDH OGFR OLA1 OLFM4 ORM1 ORM2 OS9 OSBP OSCAR OSCP1 OSTC OSTF1 OSTM1 OTUB1 OXR1 OXSR1 P2RX4 P4HB PA2G4 PABPC1 PABPN1 PACRG PACSIN2 PADI2 PAFAH1B1 PAFAH1B2 PAFAH1B3 PAICS PAK1 PAK2 PAM PAPSS1 PARK7 PARP1 PARP14 PARP4 PARP9 PARPBP PARVG PBLD PC PCBD1 PCBP1 PCBP2 PCCA PCK2 PCM1 PCMT1 PCNP PCOLCE PCYOX1 PCYT1A PCYT2 PDAP1 PDCD4 PDCD5 PDCD6 PDCD6IP PDE6D PDHA1 PDIA3 PDIA4 PDIA6 PDLIM1 PDLIM2 PDLIM4 PDLIM5 PDPK1 PDXDC1 PDXK PEA15 PEBP1 PEBP4 PECAM1 PEPD PEX14 PFDN4 PFDN6 PFKL PFKP PFN1 PFN2 PGAM1 PGD PGK1 PGLS PGLYRP1 PGLYRP2 PGM1 PGM2 PGM2L1 PGM3 PGRMC1 PGRMC2 PHB1 PHB2 PHF5A PHGDH PHPT1 PI3 PI4K2A PICALM PIGR PIK3IP1 PIN1 PIP PIP4K2A PIP4K2C PIR PITHD1 PITPNA PITPNB PIWIL2 PKLR PKM PKP1 PLAA PLAUR PLBD1 PLBD2 PLCG2 PLD3 PLEC PLEK PLG PLIN3 PLOD1 PLOD3 PLPBP PLS1 PLS3 PLSCR1 PLTP PLXDC2 PLXNB2 PNLIPRP1 PNP PNPLA6 PNPO PODXL POLR2H PON1 POR PPA1 PPA2 PPCDC PPIA PPIB PPID PPIL3 PPL PPP1CB PPP1CC PPP1R2 PPP1R7 PPP2CB PPP2R1A PPP2R2A PPP2R5A PPP3CA PPP3R1 PPP5C PPP6C PPT1 PRAM1 PRB1 PRB3 PRB4 PRCP PRDX1 PRDX2 PRDX3 PRDX4 PRDX5 PRDX6 PREP PRH2 PRKACA PRKAG1 PRKAR1A PRKAR2A PRKCSH PRKDC PRMT1 PRMT5 PRNP PROM1 PROS1 PRPF8 PRPS1 PRPSAP1 PRPSAP2 PRR15 PRR4 PRSS22 PRSS3 PRSS8 PRTN3 PSAP PSMA1 PSMA3 PSMA4 PSMA5 PSMA6 PSMA7 PSMB1 PSMB10 PSMB2 PSMB3 PSMB4 PSMB5 PSMB6 PSMB7 PSMB8 PSMB9 PSMC1 PSMC2 PSMC3 PSMC4 PSMC5 PSMC6 PSMD1 PSMD10 PSMD11 PSMD12 PSMD13 PSMD2 PSMD3 PSMD4 PSMD5 PSMD6 PSMD7 PSMD9 PSME1 PSME2 PSMF1 PSPH PTBP1 PTBP3 PTGES3 PTGR1 PTGR2 PTK2 PTMA PTMS PTPA PTPN11 PTPN12 PTPN6 PTPRC PTPRJ PTPRN2 PTPRZ1 PTTG1IP PUF60 PURA PYCARD PYGB PYGL PYM1 QARS1 QDPR QNG1 QPCT QSOX1 RAB10 RAB11A RAB11FIP1 RAB14 RAB18 RAB1A RAB1B RAB21 RAB27A RAB2A RAB32 RAB35 RAB3A RAB3D RAB5B RAB5C RAB6A RAB7A RAB8A RABGGTA RABL2B RAC1 RAC2 RACK1 RAD23A RAD23B RALB RALY RAN RANBP1 RANBP3 RAP1B RARRES1 RARS1 RAVER1 RBBP8NL RBKS RBM39 RBM5 RBMX RBP4 RCC2 RCN1 RD3L RDH10 RDX RECQL REEP5 RENBP RETN RETSAT RHAG RHOA RHOG RIC8A RIDA RMDN3 RNASE1 RNASE2 RNASE3 RNASE4 RNASE6 RNASET2 RNF13 RNH1 RNPEP RO60 ROCK1 ROCK2 RP1 RPA1 RPA3 RPIA RPL10 RPL10A RPL11 RPL12 RPL13 RPL13A RPL15 RPL17-C18orf32 RPL18 RPL18A RPL19 RPL22 RPL23 RPL23A RPL26 RPL27 RPL27A RPL29 RPL3 RPL30 RPL32 RPL37A RPL38 RPL4 RPL5 RPL6 RPL7 RPL7A RPL8 RPL9 RPLP0 RPLP2 RPN1 RPN2 RPS10 RPS10-NUDT3 RPS11 RPS12 RPS13 RPS14 RPS16 RPS18 RPS19 RPS2 RPS20 RPS21 RPS24 RPS26 RPS27 RPS28 RPS3 RPS3A RPS4X RPS5 RPS6 RPS6KA1 RPS6KA3 RPS7 RPS8 RPS9 RPSA RRAD RRAGC RRBP1 RRM2B RSPH1 RSPH4A RSPH9 RTCA RTCB RTN1 RTN3 RTN4 RTRAF RUFY1 RUVBL1 RUVBL2 S100A1 S100A10 S100A11 S100A12 S100A13 S100A16 S100A4 S100A6 S100A7 S100A8 S100A9 S100P SAE1 SAFB SAMD9L SAMHD1 SAMM50 SARNP SARS1 SASH3 SAXO6 SBSN SCARB2 SCCPDH SCFD1 SCGB1A1 SCGB2A1 SCGB3A1 SCGB3A2 SCGN SCIN SCP2 SCPEP1 SCRN2 SDC1 SDCBP SDF4 SDHA SDHB SEC11A SEC13 SEC16A SEC22B SEC23A SEC23B SEC23IP SEC24B SEC24C SEC31A SEC62 SELENBP1 SEPHS1 SEPTIN10 SEPTIN11 SEPTIN2 SEPTIN7 SEPTIN9 SERBP1 SERPINA1 SERPINA3 SERPINA4 SERPINA5 SERPINA6 SERPINA7 SERPINB1 SERPINB10 SERPINB12 SERPINB2 SERPINB3 SERPINB4 SERPINB5 SERPINB6 SERPINB9 SERPINC1 SERPIND1 SERPINF1 SERPINF2 SERPING1 SERPINI1 SET SF1 SF3A1 SF3B1 SF3B2 SF3B3 SF3B6 SFN SFPQ SFTPA1 SFTPB SFTPC SFTPD SFXN3 SGSH SGTA SH3BGRL SH3BGRL2 SH3BGRL3 SH3PXD2B SHTN1 SIAE SIRPA SKAP2 SLC15A2 SLC16A3 SLC25A11 SLC25A12 SLC25A13 SLC25A24 SLC25A3 SLC25A4 SLC25A5 SLC25A6 SLC27A2 SLC27A3 SLC2A1 SLC31A1 SLC34A2 SLC3A2 SLC44A1 SLC44A2 SLC44A4 SLC4A1 SLC4A3 SLC5A8 SLC6A14 SLC9A1 SLK SLPI SLTM SMARCC2 SMIM22 SMIM5 SMPDL3A SMS SNAP23 SNCA SND1 SNRNP200 SNRNP70 SNRPA SNRPB2 SNRPD1 SNRPD2 SNRPD3 SNRPE SNTB1 SNX2 SNX27 SNX3 SNX5 SNX6 SOD1 SOD2 SOD3 SORD SORT1 SPA17 SPACA9 SPAG1 SPAG6 SPAG7 SPARCL1 SPART SPATA18 SPCS2 SPINT1 SPN SPP1 SPR SPRR1A SPRR2A SPRR3 SPTA1 SPTAN1 SPTB SPTBN1 SQOR SQSTM1 SRGAP3 SRI SRP9 SRSF1 SRSF2 SRSF3 SRSF6 SRSF7 SSB SSH3 SSR4 ST13 ST6GAL1 ST6GALNAC1 STAM STAMBP STARD10 STAT1 STAT3 STAT4 STAU1 STC1 STEAP1B STEAP4 STIM1 STING1 STIP1 STK24 STK33 STK39 STMN1 STMND1 STOM STOML2 STRAP STT3A STX12 STX2 STX3 STX7 STX8 STXBP2 SUB1 SUCLA2 SUCLG1 SUCLG2 SUGP1 SUGT1 SULT1A1 SUMF2 SUMO1 SUMO2 SUMO3 SUN2 SURF4 SUSD2 SVIL SWAP70 SYAP1 SYK SYNCRIP SYNGR2 TACC2 TACSTD2 TAF15 TAGLN2 TALDO1 TARDBP TARS1 TAX1BP3 TBC1D2 TBCA TBCB TBXAS1 TCEAL3 TCERG1 TCIRG1 TCN1 TCOF1 TCP1 TCTN3 TEKT1 TERT TES TEX11 TF TFF1 TFF3 TFG TFRC TGFBI TGM1 TGM2 TGM3 TGOLN2 THRAP3 THYN1 TIAL1 TIGAR TIMP1 TIMP2 TIPRL TJP2 TK2 TKFC TKT TLN1 TM9SF2 TM9SF3 TM9SF4 TMA7 TMC4 TMC5 TMED10 TMED2 TMED4 TMED7-TICAM2 TMED9 TMEM165 TMEM231 TMEM43 TMOD3 TMPO TMPRSS2 TMSB10 TMSB4X TMT1A TMX1 TNC TNPO1 TOLLIP TOM1 TOMM22 TOMM34 TOMM40 TP53BP1 TP53I3 TPD52 TPD52L2 TPI1 TPM1 TPM3 TPM4 TPP1 TPP2 TPPP TPPP3 TPR TPT1 TRA2B TRADD TRIM21 TRIM25 TRPV2 TSN TSPAN1 TSPAN19 TSPAN6 TSPAN8 TSPO TST TTC1 TTC21A TTLL12 TTN TTR TUBA1A TUBA1B TUBA1C TUBAL3 TUBB TUBB2A TUBB4A TUBB4B TUBB6 TUBB8 TUFM TWF1 TWF2 TXN TXN2 TXNDC12 TXNDC17 TXNDC5 TXNL1 TXNL4A TXNRD1 TXNRD2 TYMP U2AF2 UAP1 UBA1 UBA5 UBA52 UBA6 UBAP2L UBE2D3 UBE2I UBE2K UBE2L3 UBE2N UBE2V1 UBLCP1 UBQLN1 UBR4 UBXN1 UCHL1 UCHL3 UFC1 UFD1 UFL1 UFM1 UGDH UGGT1 UGP2 UNC119B UNC93B1 UPF1 UPP1 UQCRC1 UQCRC2 UQCRH UROD USO1 USP14 USP15 USP5 USP9X VAMP3 VAMP8 VAPA VAPB VARS1 VASP VAT1 VBP1 VCL VCP VDAC1 VDAC2 VDAC3 VILL VIM VMO1 VPS13C VPS26A VPS29 VPS35 VPS36 VPS4B VSIG4 VSTM2L VTA1 VTI1B VTN VWA5A WARS1 WAS WASF2 WASHC2A WASHC4 WASHC5 WBP2 WDFY1 WDR1 WDR11 WDR44 WDR54 WDR77 WFDC2 WIPF1 XPNPEP1 XPO1 XPO7 XRCC5 XRCC6 YARS1 YBX1 YBX3 YOD1 YWHAB YWHAE YWHAG YWHAH YWHAQ YWHAZ ZC2HC1A ZC3H18 ZG16B ZMPSTE24 ZNF185 ZNF207 ZNF428 ZSCAN5B ZSWIM9 ZW10 ZYX
